Paper: PMC11680921
Source: Rummagene, which extracts columns of genes from supplementary tables. Genes are given as human symbols even where the study used another organism, and not in the table's order.

Column: 42003_2024_Article_7417.nxml-Table_3-Unnamed_13
Genes (11): ABO, CASZ1, CDKN1A, CDKN2B, FES, GOSR2, LDLR, LRCH1, SH2B3, SWAP70, TWIST1

Column: 42003_2024_Article_7417.nxml-Table_3-Unnamed_14
Genes (11): ABO, CASZ1, CDKN1A, CDKN2B, FES, LDLR, LRCH1, RPRML, SH2B3, SWAP70, TWIST1

Column: 42003_2024_7417_MOESM3_ESM.xlsx-SD12-Supplementary_Data_12_The_functional_annotation_for_potential_shared_causal_genes_between_CVDs_and_CeVDs_with_pleiotropy_on_RFs
Genes (12): ABO, CASZ1, CDKN1A, CDKN2B, FES, GOSR2, LDLR, LRCH1, RPRML, SH2B3, SWAP70, TWIST1

Column: 42003_2024_7417_MOESM3_ESM.xlsx-SD13-Unnamed_10
Genes (631): AAK1, ABCA1, ABCG5, ABCG8, ABHD17C, ABHD6, ABI3, ABLIM1, ABO, ACTN1, ACTR2, ADAMTS7, ADAMTS9, ADD1, ADPGK, AFAP1L2, AGAP5, AGO2, AGT, AHR, ALDH1A2, AMZ1, ANGPTL4, ANKRD11, AP3B1, APOB, APOC4, APOE, APOL6, ARHGAP21, ARHGAP42, ARHGEF16, ARID4A, ARID5B, ARL4D, ARL6IP6, ARMC2, ARMH4, ARSA, ARTN, ARVCF, ASGR1, ASZ1, ATAD2B, ATP1B3, ATP2A3, ATP5MF-PTCD1, ATXN2, B4GALNT2, B4GAT1, BACE1, BACH1, BAG3, BANP, BCAR1, BCAS3, BCL11A, BGLAP, BLTP3A, BMAL1, BMP10, BMPR1B, BNC2, BROX, BUD13, C1GALT1, C1orf105, C5orf47, C8orf48, C8orf74, C9orf72, CACNA1B, CADM4, CALCRL, CAMK2G, CARMIL1, CARS2, CASZ1, CAV1, CBR4, CCDC24, CCDC97, CCM2, CCND2, CCNL1, CCR10, CCT6A, CD160, CD180, CD248, CD300LG, CDH13, CDH17, CDKAL1, CDKN1A, CDKN2B, CEBPG, CELF2, CEMIP, CENPW, CEP68, CFAP161, CFAP44, CFL2, CH25H, CHAC2, CHCHD1, CHKA, CIMIP4, CITED2, CLCNKA, CLCNKB, CLIC4, CMIP, CNTN2, COL4A1, COL4A4, COPRS, CORO1C, COX7C, CPEB4, CPSF4, CRIP3, CRTAC1, CRTC1, CRYBA2, CSK, CSNK1G3, CSTA, CTR9, CTRB1, CTRB2, CTSF, CTTNBP2, CYBRD1, CYP1A2, CYTH1, DAB2IP, DDI1, DDX56, DDX60L, DEMA1, DERL3, DGKQ, DLG2, DMPK, DMWD, DNAH17, DNLZ, DOCK8, DPF3, DPYD, DPYSL5, DSTN, DSTYK, DYNLRB2, EBF1, ECE2, EDNRA, EFNA5, EHBP1, EIF4G1, ELFN1, ENSA, EPAS1, EPB41L1, ERG, ESD, ESYT3, ETV1, EVL, EXOC3L2, FAAP20, FAM120A, FAM120AOS, FAM131A, FAM133B, FAM177B, FAP, FBXL17, FBXO46, FCHSD1, FES, FGF1, FGF5, FGGY, FHL5, FKBP9, FKRP, FN1, FNDC3B, FOXC1, FRMD4B, FSIP2, FURIN, G6PC2, GADD45B, GALNT16, GALNT2, GAP43, GCA, GDI2, GEM, GET1-SH3BGR, GFPT1, GHSR, GINS2, GLYR1, GNA12, GNB1, GNB4, GNPDA2, GOSR2, GP2, GPR158, GPSM1, GRB14, GSDMB, GTF2I, GUCY1B1, GYG1, H2BC12L, HBS1L, HEATR5B, HGFAC, HHEX, HHLA2, HIGD2B, HIVEP2, HLF, HLTF, HMGCR, HNF1A, HOXC5, HP, HPR, HSBP1, HSCB, HSD17B12, HSF2BP, HSPB7, HTRA1, HTT, IDUA, IER5L, IFIT2, IGF1R, IGFBP3, INA, ING1, INHBC, INHBE, INPP5B, INSIG1, INTS8, IP6K3, IRAG1, IRAK1BP1, IRF1, IRF2BP1, IRS1, ISYNA1, ITCH, ITGA2, ITIH3, ITIH4, ITPR2, JCAD, JMJD1C, JUN, KANK2, KCNA4, KCNE2, KCNH2, KCNJ2, KCNK3, KCNK5, KCNK7, KCNN3, KDELR2, KDM4B, KDM5A, KIAA0040, KIF13B, KIF7, KLF14, KLF2, KLF4, KLF6, KLHL38, LCA5L, LDAF1, LDLR, LHX3, LHX5, LIPC, LMO4, LNX1, LOXL1, LOXL4, LPIN3, LRCH1, LRIG1, MAFB, MAN2A2, MAP3K1, MC4R, MCF2L, MCHR2, MCL1, MECOM, MEF2C, MEIOSIN, MFN1, MITF, MKRN1, MMP24, MMP24OS, MOB3B, MORN1, MRAS, MRC2, MRTFA, MSL2, MTARC1, MTRF1, MTSS2, MYH11, MYH6, MYO9B, MYOZ1, MYOZ3, MYPOP, NAA16, NADK, NAT2, NCF1, NCOA5, NDST2, NECTIN2, NEO1, NFIB, NFU1, NIPSNAP3B, NME9, NMNAT2, NNT, NOC3L, NOS3, NPC1, NPC1L1, NPM2, NR3C1, NRIP1, NRP1, NRSN1, NSUN6, NT5C2, NT5C3A, NUAK2, NUCKS1, NUDT5, NUP210L, OGDH, OIT3, OPRL1, ORMDL3, OSR1, OTX1, OXR1, P4HA2, PAK2, PARP11, PARP12, PAWR, PBX4, PCCB, PCDH18, PCSK9, PDE1A, PDE1C, PDE3A, PDGFD, PDXK, PDZK1, PEPD, PHACTR1, PHB1, PHF5A, PHIP, PHKG1, PHTF2, PID1, PIK3CG, PIP4K2B, PITPNB, PITX2, PKD1L3, PKD2L1, PKHD1, PLA2G12B, PLAU, PLCB1, PLCB4, PLCG1, PLEKHG1, PLN, PLPP3, PLXND1, PMF1, PMF1-BGLAP, PNLIPRP2, PNPLA3, POC5, PODXL, POFUT4, POM121C, PPP2R3A, PRELID2, PREX1, PRKAG3, PRKAR1A, PRKCE, PRKD2, PROX1, PRPF40A, PRR20G, PSMA3, PSMB3, PSMB7, PSMD2, PSMD6, PSPH, PSRC1, PTCD1, PXK, PXN, QKI, QSER1, R3HCC1L, R3HDM2, RASA1, RASGRP1, RBBP5, RBM24, REEP3, REST, RFLNA, RGL3, RGS12, RGS19, RIN1, RMC1, RNF32, RNF40, RP1, RP9, RPEL1, RPGRIP1L, RPL13, RPLP0, RPP14, RPRML, RRP1B, RSPH6A, RSPO3, S1PR2, SAE1, SAMD5, SAMD8, SAMM50, SAYSD1, SCAPER, SCARB1, SEC24C, SEMA3C, SERPINA2, SERPINH1, SETD9, SF3A3, SGO1, SGSM3, SH2B3, SH3PXD2A, SHANK3, SHISA4, SHROOM3, SIDT1, SIX5, SKI, SLC12A2, SLC22A2, SLC22A3, SLC22A5, SLC22A7, SLC25A44, SLC25A47, SLC29A2, SLC30A5, SLC35F6, SLC4A7, SLC6A9, SLCO4A1, SLIT2, SMAD7, SNRPC, SNX10, SNX11, SNX9, SOCS2, SORL1, SOX11, SOX2, SPC24, SPC25, SPDYE5, SPG7, SPICE1, SPMIP5, SPRY4, SRCAP, SREK1IP1, SRSF6, ST3GAL4, STAC3, STAG1, STAT6, STN1, STRN, STRN4, STXBP5, SUGP1, SUMF2, SUMO4, SUSD3, SVEP1, SWAP70, SYMPK, SYNE1, SYNE3, SYNJ2, SYNPO2L, TAF11, TAGLN2, TASOR2, TBX2, TBX3, TCEA2, TCF7L2, TCIRG1, TCP11, TERT, TEX2, TFAP2B, THADA, THOC7, THRB, TIAL1, TICRR, TM6SF2, TMCC2, TMED4, TMEM106B, TMEM131L, TMEM160, TMEM175, TMEM225B, TMEM265, TMEM81, TNS1, TOP1, TOPAZ1, TPRA1, TRAFD1, TRARG1, TRIB1, TRIM22, TRIM29, TRIM36, TRIM6-TRIM34, TRIM73, TRIM8, TSC22D2, TTC28, TUBA8, TULP1, TWIST1, TXNDC5, TXNDC8, TXNL4B, TXNRD2, UMPS, UNC5C, UNC5CL, USP24, USP3, USP36, VDAC2, VEGFA, VGLL4, WARS1, WDR11, WDR25, WIPF1, WIPI1, WNT2, WNT2B, XBP1, XPO7, YPEL4, ZBTB10, ZC3H4, ZC3HC1, ZDHHC5, ZEB2, ZFHX3, ZFP36L2, ZFPM1, ZHX3, ZNF100, ZNF236, ZNF318, ZNF394, ZNF629, ZNF639, ZNF655, ZNF664, ZNF789, ZNF827, ZPBP2, ZSWIM8

Column: 42003_2024_7417_MOESM3_ESM.xlsx-SD13-Unnamed_11
Genes (650): AAR2, ABCA1, ABCB11, ABCG5, ABCG8, ABHD17C, ABLIM1, ABO, ACCS, ACO2, ACTR2, ADAMTS9, ADD1, ADGB, ADPGK, AFAP1L2, AGO2, AGT, AHR, ALDH1A2, AMZ1, ANGPTL4, ANKS1A, ANXA4, AP3B1, APOA5, APOB, APOC4, APOE, APOL6, ARHGAP21, ARHGAP25, ARHGAP26, ARHGAP42, ARID4A, ARID5B, ARL3, ARL4D, ARL6IP6, ARMC2, ARMH4, ARMS2, ARSA, ARSG, ARVCF, ASB3, ASGR1, ASZ1, ATAD2B, ATP1B3, ATP5MF-PTCD1, ATXN2, ATXN7, B4GALNT2, B4GALT2, BACH1, BAG3, BANP, BBS4, BCAR1, BCAS3, BCL11A, BLTP3A, BMAL1, BMPR1B, BNC2, BRMS1, C1GALT1, C1orf105, C9orf72, CACNB2, CALCRL, CAMK2G, CAP2, CARMIL1, CARS2, CASR, CASZ1, CAV1, CCDC71L, CCDC77, CCDC92, CCDC97, CCM2, CCND2, CCNL1, CCT6A, CD180, CD248, CD300LG, CD40, CDC123, CDH13, CDK6, CDKAL1, CDKN1A, CDKN2B, CELF2, CELSR2, CENPW, CEP164, CEP68, CEP70, CFAP119, CFAP161, CFL2, CHD6, CHEK2, CITED2, CLCNKA, CLIC4, CLIC6, CMIP, CNTN2, COBLL1, COL4A1, COL4A2, COL4A4, COMT, COPRS, CORO1C, COX7C, CPEB4, CRIP3, CRTAC1, CRTC1, CRYBA2, CSK, CSNK1G3, CSTA, CTNND1, CTRB1, CTRB2, CTSF, CTSS, CTTNBP2, CWC27, CYBRD1, CYP1A2, CYTH1, DAB2IP, DAGLB, DCAF5, DCDC2, DDI1, DDX56, DEF6, DERL3, DGKB, DGKQ, DLC1, DLG2, DMWD, DNAH3, DNASE1L3, DNM3, DOCK8, DPEP1, DPF3, DPP4, DPYD, DPYSL5, DSTYK, DUSP4, DYNLL1, DYNLRB2, E2F3, EBF1, ECE2, EDNRA, EFNA5, EHBP1, EHBP1L1, EHMT1, EIF4G1, ELL, EML1, ENKUR, ENSA, EPAS1, EPB41L1, ERG, EXD2, EXOC3L2, EZH1, FAAP20, FAM120A, FAM120AOS, FAM131A, FAM177B, FAP, FBN2, FBXL17, FEM1C, FES, FGD3, FGF1, FGF5, FGGY, FHL5, FKRP, FN1, FNDC3B, FOXA3, FOXC1, FRMD4B, FTO, FURIN, FYB2, G6PC2, GALNT16, GALNT2, GATA5, GCN1, GDI2, GEM, GFPT1, GGT7, GINS2, GLRX5, GNA12, GNB1, GNB4, GNG7, GNPDA2, GOLPH3L, GOSR2, GP2, GPRC5B, GPSM1, GRB14, GRK4, GSDMB, GSE1, GSX2, GTF2I, GUCY1A1, GYG1, HBS1L, HEATR5B, HECTD4, HGFAC, HHEX, HIVEP2, HLF, HLTF, HMGCR, HNF1A, HORMAD1, HOXC4, HPR, HSD17B12, HSF2BP, HSPB7, HTRA1, HTT, IDH2, IDUA, IER5L, IFIH1, IGF1R, IGF2BP1, IGF2R, IGFBP3, IGSF9, IKZF3, IL34, INA, ING1, INHBC, INPP5B, INSIG1, INTS8, IRAG1, IRAK1BP1, IRF1, IRS1, IST1, ITCH, ITGA1, ITIH3, ITIH4, ITPR2, JCAD, JMJD1C, JUN, KANK2, KAT2B, KCNH2, KCNH7, KCNJ2, KCNK3, KCNK5, KCNN3, KDM4B, KDM5A, KHK, KIAA0040, KIF13B, KLF14, KLF2, KLF4, KLF6, KLHL29, KLHL38, L3MBTL1, LCA5L, LDLR, LEMD2, LGALS3BP, LHX3, LHX5, LIPA, LIPC, LMAN1L, LMNA, LMO4, LMOD1, LNX1, LOXL1, LOXL4, LRCH1, LRIG1, LSAMP, LTN1, MAD1L1, MAFB, MAP3K1, MAP3K7CL, MARK4, MAST4, MAU2, MC1R, MC4R, MCF2L, MCHR2, MCL1, MCU, MECOM, MED13L, MEF2C, MEIOSIN, MESD, METTL15, MFN1, MIA3, MITF, MKRN1, MMP11, MMP24, MN1, MOB3B, MORF4L1, MORN1, MRAS, MRC2, MRTFA, MSL2, MTARC1, MTSS2, MYCT1, MYH11, MYH15, MYH6, MYO9B, MYPOP, NAA16, NAT2, NCOA5, NECTIN2, NEO1, NFIB, NFU1, NIPSNAP2, NMNAT2, NNT, NOC3L, NOS3, NPC1, NPC1L1, NR3C1, NRIP1, NRP1, NT5C2, NT5C3A, NUCKS1, NUP210L, NYAP2, OGDH, OIT3, OPRL1, PACRG, PAK2, PALLD, PARP11, PARP12, PBX4, PCCB, PCDH18, PCDHB8, PCSK9, PDE1A, PDE1C, PDE3A, PDGFD, PDZK1, PECAM1, PEPD, PGGT1B, PHACTR1, PHB1, PHIP, PHTF2, PID1, PIGC, PIK3CG, PIK3R1, PIP4K2B, PITX2, PKD1L3, PKD2L1, PKHD1, PLAU, PLAUR, PLCB1, PLCE1, PLCG1, PLEKHG1, PLN, PLPP3, PLXND1, PMF1-BGLAP, PNPLA3, POC5, PODXL, POFUT4, POM121C, PPP1R13L, PPP1R14C, PPP2R3A, PRDM16, PRDX3, PRELID2, PREX1, PRKCE, PRKD2, PROX1, PRPF40A, PRR14, PRR20G, PSMB3, PSMB7, PTPA, PXK, QKI, QPCTL, QSER1, QSOX2, R3HCC1L, R3HDM2, RAB19, RAB20, RASGRP1, RBBP5, RBM33, REEP3, RELL2, REST, RFLNA, RGL3, RGS12, RGS19, RIN1, RNF32, RP1, RP1L1, RP9, RPRML, RRBP1, RRP1B, RSPH6A, S1PR2, SAMD8, SCAPER, SCARB1, SEC24C, SEMA3C, SERPINA1, SERPINH1, SETD9, SF3A3, SGO1, SH2B3, SH3PXD2A, SHANK3, SHROOM3, SIDT1, SIM1, SIX5, SKAP1, SKI, SLC22A1, SLC22A2, SLC22A4, SLC22A5, SLC22A7, SLC25A26, SLC25A47, SLC29A2, SLC30A5, SLC35G2, SLC4A7, SLC6A9, SLCO4A1, SLIT2, SMAD7, SNRPC, SNX10, SNX9, SOCS2, SORL1, SOX11, SOX2, SPC25, SPDYE5, SPG7, SPMIP5, SRCAP, SRCIN1, SRSF6, SSH1, ST3GAL3, ST3GAL4, STAG1, STAT6, STN1, STRN, STXBP5, SUGP1, SUMF2, SUMO4, SUSD3, SVEP1, SWAP70, SYF2, SYMPK, SYNE1, SYNE3, SYNPO, SYNPO2L, SYT1, TAB2, TAGLN, TAGLN2, TASOR2, TBCA, TBX3, TBX4, TBXAS1, TCEA2, TCF7L2, TCIRG1, TCP11, TERT, TFAP2B, TGFB1, THADA, THRB, TICRR, TM6SF2, TMCC2, TMEM106B, TMEM131L, TMEM175, TMEM214, TMEM225B, TMEM52, TMEM81, TMX2, TNFSF10, TNS1, TOP1, TOPAZ1, TPRA1, TRIB1, TRIM29, TRIM36, TRIM5, TRIM6, TSC22D2, TST, TTC28, TTC32, TUBA8, TWIST1, UBN1, UFL1, ULK3, UMPS, UNC5C, UNC5CL, USP16, USP24, USP3, USP34, USP36, VEGFA, VEPH1, VGLL4, WARS1, WDPCP, WDR11, WDR25, WIPF1, WIPI1, WNT2, WNT2B, WNT6, XBP1, XPO7, YIPF7, YWHAE, ZBTB10, ZC3H12D, ZC3H4, ZC3HC1, ZDHHC5, ZEB2, ZFHX3, ZFPM1, ZFPM2, ZHX3, ZKSCAN5, ZNF100, ZNF101, ZNF19, ZNF236, ZNF276, ZNF318, ZNF394, ZNF503, ZNF652, ZNF655, ZNF664, ZNF789, ZNF804A, ZNF827, ZPBP2, ZSWIM8, ZZEF1

Column: 42003_2024_7417_MOESM3_ESM.xlsx-SD14-Unnamed_1
Genes (820): AAK1, AAR2, ABCA1, ABCB11, ABCG5, ABCG8, ABHD17C, ABHD6, ABI3, ABLIM1, ABO, ACCS, ACO2, ACTN1, ACTR2, ADAMTS7, ADAMTS9, ADD1, ADGB, ADPGK, AFAP1L2, AGAP5, AGO2, AGT, AHR, ALDH1A2, AMZ1, ANGPTL4, ANKRD11, ANKS1A, ANXA4, AP3B1, APOA5, APOB, APOC4, APOE, APOL6, ARHGAP21, ARHGAP25, ARHGAP26, ARHGAP42, ARHGEF16, ARID4A, ARID5B, ARL3, ARL4D, ARL6IP6, ARMC2, ARMH4, ARMS2, ARSA, ARSG, ARTN, ARVCF, ASB3, ASGR1, ASZ1, ATAD2B, ATP1B3, ATP2A3, ATP5MF-PTCD1, ATXN2, ATXN7, B4GALNT2, B4GALT2, B4GAT1, BACE1, BACH1, BAG3, BANP, BBS4, BCAR1, BCAS3, BCL11A, BGLAP, BLTP3A, BMAL1, BMP10, BMPR1B, BNC2, BRMS1, BROX, BUD13, C1GALT1, C1orf105, C5orf47, C8orf48, C8orf74, C9orf72, CACNA1B, CACNB2, CADM4, CALCRL, CAMK2G, CAP2, CARMIL1, CARS2, CASR, CASZ1, CAV1, CBR4, CCDC24, CCDC71L, CCDC77, CCDC92, CCDC97, CCM2, CCND2, CCNL1, CCR10, CCT6A, CD160, CD180, CD248, CD300LG, CD40, CDC123, CDH13, CDH17, CDK6, CDKAL1, CDKN1A, CDKN2B, CEBPG, CELF2, CELSR2, CEMIP, CENPW, CEP164, CEP68, CEP70, CFAP119, CFAP161, CFAP44, CFL2, CH25H, CHAC2, CHCHD1, CHD6, CHEK2, CHKA, CITED2, CLCNKA, CLCNKB, CLIC4, CLIC6, CMIP, CNTN2, COBLL1, COL4A1, COL4A2, COL4A4, COMT, COPRS, CORO1C, COX7C, CPEB4, CPSF4, CRIP3, CRTAC1, CRTC1, CRYBA2, CSK, CSNK1G3, CSTA, CTNND1, CTR9, CTRB1, CTRB2, CTSF, CTSS, CTTNBP2, CWC27, CYBRD1, CYP1A2, CYTH1, DAB2IP, DAGLB, DCAF5, DCDC2, DDI1, DDX56, DDX60L, DEF6, DEMA1, DERL3, DGKB, DGKQ, DLC1, DLG2, DMPK, DMWD, DNAH17, DNAH3, DNASE1L3, DNLZ, DNM3, DOCK8, DPEP1, DPF3, DPP4, DPYD, DPYSL5, DSTN, DSTYK, DUSP4, DYNLL1, DYNLRB2, E2F3, EBF1, ECE2, EDNRA, EFNA5, EHBP1, EHBP1L1, EHMT1, EIF4G1, ELFN1, ELL, EML1, ENKUR, ENSA, EPAS1, EPB41L1, ERG, ESD, ESYT3, ETV1, EVL, EXD2, EXOC3L2, EZH1, FAAP20, FAM120A, FAM120AOS, FAM131A, FAM133B, FAM177B, FAP, FBN2, FBXL17, FBXO46, FCHSD1, FEM1C, FES, FGD3, FGF1, FGF5, FGGY, FHL5, FKBP9, FKRP, FN1, FNDC3B, FOXA3, FOXC1, FRMD4B, FSIP2, FTO, FURIN, FYB2, G6PC2, GADD45B, GALNT16, GALNT2, GAP43, GATA5, GCA, GCN1, GDI2, GEM, GET1-SH3BGR, GFPT1, GGT7, GHSR, GINS2, GLRX5, GLYR1, GNA12, GNB1, GNB4, GNG7, GNPDA2, GOLPH3L, GOSR2, GP2, GPR158, GPRC5B, GPSM1, GRB14, GRK4, GSDMB, GSE1, GSX2, GTF2I, GUCY1A1, GUCY1B1, GYG1, H2BC12L, HBS1L, HEATR5B, HECTD4, HGFAC, HHEX, HHLA2, HIGD2B, HIVEP2, HLF, HLTF, HMGCR, HNF1A, HORMAD1, HOXC4, HOXC5, HP, HPR, HSBP1, HSCB, HSD17B12, HSF2BP, HSPB7, HTRA1, HTT, IDH2, IDUA, IER5L, IFIH1, IFIT2, IGF1R, IGF2BP1, IGF2R, IGFBP3, IGSF9, IKZF3, IL34, INA, ING1, INHBC, INHBE, INPP5B, INSIG1, INTS8, IP6K3, IRAG1, IRAK1BP1, IRF1, IRF2BP1, IRS1, IST1, ISYNA1, ITCH, ITGA1, ITGA2, ITIH3, ITIH4, ITPR2, JCAD, JMJD1C, JUN, KANK2, KAT2B, KCNA4, KCNE2, KCNH2, KCNH7, KCNJ2, KCNK3, KCNK5, KCNK7, KCNN3, KDELR2, KDM4B, KDM5A, KHK, KIAA0040, KIF13B, KIF7, KLF14, KLF2, KLF4, KLF6, KLHL29, KLHL38, L3MBTL1, LCA5L, LDAF1, LDLR, LEMD2, LGALS3BP, LHX3, LHX5, LIPA, LIPC, LMAN1L, LMNA, LMO4, LMOD1, LNX1, LOXL1, LOXL4, LPIN3, LRCH1, LRIG1, LSAMP, LTN1, MAD1L1, MAFB, MAN2A2, MAP3K1, MAP3K7CL, MARK4, MAST4, MAU2, MC1R, MC4R, MCF2L, MCHR2, MCL1, MCU, MECOM, MED13L, MEF2C, MEIOSIN, MESD, METTL15, MFN1, MIA3, MITF, MKRN1, MMP11, MMP24, MMP24OS, MN1, MOB3B, MORF4L1, MORN1, MRAS, MRC2, MRTFA, MSL2, MTARC1, MTRF1, MTSS2, MYCT1, MYH11, MYH15, MYH6, MYO9B, MYOZ1, MYOZ3, MYPOP, NAA16, NADK, NAT2, NCF1, NCOA5, NDST2, NECTIN2, NEO1, NFIB, NFU1, NIPSNAP2, NIPSNAP3B, NME9, NMNAT2, NNT, NOC3L, NOS3, NPC1, NPC1L1, NPM2, NR3C1, NRIP1, NRP1, NRSN1, NSUN6, NT5C2, NT5C3A, NUAK2, NUCKS1, NUDT5, NUP210L, NYAP2, OGDH, OIT3, OPRL1, ORMDL3, OSR1, OTX1, OXR1, P4HA2, PACRG, PAK2, PALLD, PARP11, PARP12, PAWR, PBX4, PCCB, PCDH18, PCDHB8, PCSK9, PDE1A, PDE1C, PDE3A, PDGFD, PDXK, PDZK1, PECAM1, PEPD, PGGT1B, PHACTR1, PHB1, PHF5A, PHIP, PHKG1, PHTF2, PID1, PIGC, PIK3CG, PIK3R1, PIP4K2B, PITPNB, PITX2, PKD1L3, PKD2L1, PKHD1, PLA2G12B, PLAU, PLAUR, PLCB1, PLCB4, PLCE1, PLCG1, PLEKHG1, PLN, PLPP3, PLXND1, PMF1, PMF1-BGLAP, PNLIPRP2, PNPLA3, POC5, PODXL, POFUT4, POM121C, PPP1R13L, PPP1R14C, PPP2R3A, PRDM16, PRDX3, PRELID2, PREX1, PRKAG3, PRKAR1A, PRKCE, PRKD2, PROX1, PRPF40A, PRR14, PRR20G, PSMA3, PSMB3, PSMB7, PSMD2, PSMD6, PSPH, PSRC1, PTCD1, PTPA, PXK, PXN, QKI, QPCTL, QSER1, QSOX2, R3HCC1L, R3HDM2, RAB19, RAB20, RASA1, RASGRP1, RBBP5, RBM24, RBM33, REEP3, RELL2, REST, RFLNA, RGL3, RGS12, RGS19, RIN1, RMC1, RNF32, RNF40, RP1, RP1L1, RP9, RPEL1, RPGRIP1L, RPL13, RPLP0, RPP14, RPRML, RRBP1, RRP1B, RSPH6A, RSPO3, S1PR2, SAE1, SAMD5, SAMD8, SAMM50, SAYSD1, SCAPER, SCARB1, SEC24C, SEMA3C, SERPINA1, SERPINA2, SERPINH1, SETD9, SF3A3, SGO1, SGSM3, SH2B3, SH3PXD2A, SHANK3, SHISA4, SHROOM3, SIDT1, SIM1, SIX5, SKAP1, SKI, SLC12A2, SLC22A1, SLC22A2, SLC22A3, SLC22A4, SLC22A5, SLC22A7, SLC25A26, SLC25A44, SLC25A47, SLC29A2, SLC30A5, SLC35F6, SLC35G2, SLC4A7, SLC6A9, SLCO4A1, SLIT2, SMAD7, SNRPC, SNX10, SNX11, SNX9, SOCS2, SORL1, SOX11, SOX2, SPC24, SPC25, SPDYE5, SPG7, SPICE1, SPRY4, SRCAP, SRCIN1, SREK1IP1, SRSF6, SSH1, ST3GAL3, ST3GAL4, STAC3, STAG1, STAT6, STN1, STRN, STRN4, STXBP5, SUGP1, SUMF2, SUMO4, SUSD3, SVEP1, SWAP70, SYF2, SYMPK, SYNE1, SYNE3, SYNJ2, SYNPO, SYNPO2L, SYT1, TAB2, TAF11, TAGLN, TAGLN2, TASOR2, TBCA, TBX2, TBX3, TBX4, TBXAS1, TCEA2, TCF7L2, TCIRG1, TCP11, TERT, TEX2, TFAP2B, TGFB1, THADA, THOC7, THRB, TIAL1, TICRR, TM6SF2, TMCC2, TMED4, TMEM106B, TMEM131L, TMEM160, TMEM175, TMEM214, TMEM225B, TMEM265, TMEM52, TMEM81, TMX2, TNFSF10, TNS1, TOP1, TOPAZ1, TPRA1, TRAFD1, TRARG1, TRIB1, TRIM22, TRIM29, TRIM36, TRIM5, TRIM6, TRIM6-TRIM34, TRIM73, TRIM8, TSC22D2, TST, TTC28, TTC32, TUBA8, TULP1, TWIST1, TXNDC5, TXNDC8, TXNL4B, TXNRD2, UBN1, UFL1, ULK3, UMPS, UNC5C, UNC5CL, USP16, USP24, USP3, USP34, USP36, VDAC2, VEGFA, VEPH1, VGLL4, WARS1, WDPCP, WDR11, WDR25, WIPF1, WIPI1, WNT2, WNT2B, WNT6, XBP1, XPO7, YIPF7, YPEL4, YWHAE, ZBTB10, ZC3H12D, ZC3H4, ZC3HC1, ZDHHC5, ZEB2, ZFHX3, ZFP36L2, ZFPM1, ZFPM2, ZHX3, ZKSCAN5, ZNF100, ZNF101, ZNF19, ZNF236, ZNF276, ZNF318, ZNF394, ZNF503, ZNF629, ZNF639, ZNF652, ZNF655, ZNF664, ZNF789, ZNF804A, ZNF827, ZPBP2, ZSWIM8, ZZEF1
